Source: Rummagene, which extracts columns of genes from supplementary tables. Genes are given as human symbols even where the study used another organism, and not in the table's order.

Genes (1022): IHH, MICB, IQGAP1, RASL12, DGKD, PALM2AKAP2, KIF5C, ASH1L, SLC66A3, CTDSPL, STK32C, UBL3, HTR4, LRRC14, TMEM121B, PWWP2B, SELENOI, YTHDC1, SMIM3, WDCP, ARSD, SGCD, CUL3, LENG8, OSTM1, SALL1, RIMKLB, WBP1L, RAB40AL, CREBRF, RACGAP1, PPARA, BACE2, ROBO2, EXOC2, SAYSD1, PTGFRN, ADAMTSL3, TRANK1, ESPN, EZH1, MTFR1L, REPS2, FBXO10, CD4, PCYOX1, PIK3IP1, ESR1, TMEM237, MAPRE1, ACSM5, XPC, TBC1D1, PATJ, GTPBP10, C15orf40, MMD2, IVD, BAZ2A, SH3GL2, FASN, KCNAB2, EMP2, KIF5A, CDKN2B, RFX3, SLITRK2, ORAI2, SLCO3A1, VPS33B, ARHGAP22, SLC36A1, SHISAL1, ANKIB1, SSU72, NEDD9, DISP3, ZCCHC2, GOPC, NDRG4, HACD3, PRKAR1A, RNF24, EIF4B, MAP3K13, RFT1, RASSF8, ELOVL2, NT5DC3, TGM3, KCNK1, CDC42SE2, PPP1CB, IFNAR1, GLUD1, ADCYAP1, GPRIN3, ZNRF2, ZC3H12B, INF2, MFAP3, DPYSL3, SGSM2, RIMS3, ADCY1, RGMB, TBC1D12, OTUD4, SIRPB1, FGFR2, YWHAB, HEMK1, ESS2, FSTL4, PURB, CHD6, FGF2, FHIP1A, KIAA0930, ITSN1, POLD3, PDK3, PHB1, FBN1, TK2, DSE, PEG10, SAV1, FHIP2A, NRP2, SPDYE3, RAD51D, NOS1, ZNF705D, XPNPEP3, ATP8A1, TBC1D25, TSPAN5, DLL1, FLYWCH1, GCC1, RPL34, MTCL2, GRIK3, ABHD13, NAA15, SEC14L1, CPEB3, IPO7, TLE4, RAB28, CAB39, FANCC, ACTR2, SIPA1L2, ILF3, RAB40A, ASB1, NF2, VEGFD, TPD52, SETD1B, ANO6, ACADSB, CMKLR1, CX3CL1, ZHX1, SAG, SEC62, DLGAP1, MPP2, HLF, WFDC5, LATS1, C1orf116, RAP1GAP2, FGF18, MAP3K2, TTC17, BHLHE40, QSOX1, MED26, DYNC1LI2, ZNF780B, PROX2, SLC13A3, IARS1, C4orf50, ERCC6L2, PDK4, PID1, PCSK6, TTLL11, GCC2, SLC25A53, WDR82, CDADC1, FAT3, EXOC3L2, EIF2S2, TRIM9, USP6NL, PAFAH1B2, ZBTB10, MAP3K3, ZNF317, AKAP13, GATAD2A, VCL, CCDC32, KIF1A, FCRL5, ZDHHC16, UBE2K, KCNQ5, C2orf69, PER3, UHMK1, UBASH3A, MEF2D, GFAP, ZIC1, FOXO3, SEC14L5, ASIC1, GNG4, EBF1, CCNE1, CDC42BPA, GLS2, MOCS1, VCPIP1, ENTPD1, NFATC2, TFCP2L1, EGFR, BLMH, OGT, AREL1, TADA2A, GADD45G, VEGFA, HNRNPA2B1, ST3GAL1, CPT1B, CDC27, CERKL, EFTUD2, PPP4R3B, CAPRIN1, UBE4A, DENND1B, PRELP, LRRC47, USP49, GNA12, IL1RAP, NPY2R, ITPR1, IRS2, SIDT1, MAN2A2, PELI2, NFIA, MAFG, DNAJA4, ZNF492, MAP2K3, RBM33, VAMP1, TET2, CNOT6L, ARIH2, MAPK8IP3, FCHSD1, TMEM184B, LEPR, ZNF627, UMOD, PRKCE, SLC9A8, LVRN, DCTN4, TPRX1, JPH2, MC2R, SKA1, LRPPRC, SNCG, TNFAIP1, CCDC149, DGKG, ERG, IRF1, MBNL3, NFASC, USP42, MBNL2, ZNF365, HIRA, POU4F2, CYP2S1, UBE2L3, ZNF623, TACC1, PLPP5, HADH, IGSF3, SPIN1, GABARAPL1, DZIP3, OAS3, ZNRF1, COL1A1, SVEP1, MATCAP2, PLD2, DNAJB6, HIPK2, KIF1B, PCDH17, TGFBR3, TTPAL, PGGHG, CCDC6, ZFP91, SEC24A, PTH, TBL1X, SHROOM4, SINHCAF, RFWD3, TLK1, CCNQ, INCENP, PDE3A, GSTCD, EDA, WDR36, SRGAP1, DMPK, SH3PXD2B, FAM133B, CCNT1, STAT6, SLC15A4, UBFD1, PAX8, TLR4, ARK2C, CAPZA2, TIPE1, CHFR, PPP6R2, BCAP29, AMER2, WNK3, IRF2BP2, PLSCR4, LRRC15, PPM1F, DTNA, PPIG, HELZ, RAB27B, ATP6V1C1, METTL9, PPP6C, ATP1B2, TOB2, MYBL1, ZSCAN31, SIM1, ZFAND5, LATS2, PLIN1, ETS2, NKAIN4, GAD1, WNT3A, TEAD1, ANO3, PRKAR2B, SLC34A2, VPS26C, ARHGAP32, XKR8, DCX, ALAD, PDCD11, ZHX3, MAPK8, SLC38A9, RAPGEFL1, KCNC4, RUNDC3B, TRIM14, AKAP12, CEP85L, SEMA5B, THAP2, SNRK, POLR2F, MAMLD1, BAIAP2L1, PACSIN1, ALPK3, SH3BP4, VAPA, MTMR8, CLOCK, CD40, COLQ, SPSB4, NAA60, GLT1D1, PRKAB2, ZYX, KLHL6, RS1, PRMT2IP, VSX2, COBLL1, FKBP5, IFNLR1, GNG12, VSX1, AHCYL2, ZNF662, FAM219A, TNRC6B, GSR, SLC1A4, LRRC25, RHOBTB2, ABHD2, PRRG1, AIG1, PLS3, BTRC, ZNF304, GOLGA3, NMT1, GRIN2B, MTCL3, BTLA, SLC1A2, SPRED1, SLC6A2, SIK1, ST6GAL1, RTL10, SPRTN, SERPINA10, CACNG8, ZNF585B, EPHA7, MITF, GNAL, EPG5, VCP, PRDM5, NDUFC2, RAB11FIP2, FAM81A, TSPAN9, ARNT2, METTL4, PCGF5, STK38, ACOX1, FLOT2, NOL4L, PTPRT, ADAP1, ITGA2, SOST, BRWD1, NPAS2, FBXW7, FAT4, NEXN, HMBOX1, ZBTB39, KIF18B, TGIF2, SUSD6, C1orf226, HIC2, SNX30, ADAR, FAM133A, PRPS2, DEF8, FERRY3, ONECUT2, PLA2G2F, TLR5, PLPBP, SEMA5A, MIGA1, ZRANB1, GLS, VAPB, KCNQ2, TGFBR2, ACSBG2, TRIM26, VWA1, IP6K3, SH3BGR, MSL3, TMCC1, LRRN3, SLC52A2, DEPTOR, PIP4K2A, ARFRP1, GUCY1A1, RUNX1T1, SH3BP2, NSMF, TRIM10, ELK4, SREK1, PITPNA, ADGRL3, TMC7, RSU1, PACS2, SGMS2, SCN1A, CNTNAP1, SFRP1, IPMK, BSN, IL7R, C1QB, DICER1, MCFD2, SYT16, MN1, IYD, ATF6, TRIP11, TTL, RORC, STYX, AKAP1, SLC68A1, MECP2, LRATD2, ATP11A, ISM2, CNIH3, CCR9, SYNDIG1, MYSM1, PDPK1, RNF168, TK1, MYH9, RFLNA, FOXJ2, CACNA2D1, TMED3, UNC119B, MRPS25, TDG, SCN3B, MS4A7, LRP1B, GSKIP, TBC1D24, PCGF2, NOTCH2, ZNF654, OS9, PPP2R5C, TRIM35, SMPD1, AXIN2, ENY2, C5orf24, CCDC50, BOLA3, MTSS1, RTL6, ATF7, GPER1, ALS2CL, CDC25A, BPIFB4, NHLH1, DCAF10, ATXN1, EXOC5, PHKA1, PRSS12, AGO4, C5orf47, KCNIP1, RPGRIP1L, OGDH, UBE2F, CHMP1A, M6PR, RIMBP2, MXD4, BCL2L13, ACAD9, TPRG1L, CD180, CEACAM7, CLCN3, SCCPDH, SLC25A46, RGS5, ARHGAP5, RGPD6, YTHDF1, KCNN4, PEAK1, NSG1, POU2AF2, SHROOM3, BACH2, MGAT5, AJUBA, EYA3, ACTR8, MYB, MAK, SLC2A14, FLRT2, RPA1, TNS3, NSF, PLEKHA1, EIF1AX, UGGT1, CYFIP1, CDK6, LUZP1, PDPR, DLG5, DCBLD2, DSEL, ST13, MTMR9, PSMC2, HTT, TCF3, DVL1, GRAMD2A, MME, OSCP1, SLC30A8, ARIH1, SLAMF1, DAGLA, WWP1, CEP68, SOWAHC, RNF125, PLAG1, UNC80, BCAS4, ACAP3, DLGAP2, FREM2, HIP1, VPS53, USP31, PIK3R1, POU3F2, MYCL, NSD2, SEMA3D, SCN3A, SMU1, KIAA0513, CDC42EP3, SYT6, KLF7, TECPR2, CAPN12, MAP4, STON1, SLC2A3, C2orf42, MLH3, BAHD1, KRTCAP3, IL2RB, FRYL, KDM7A, EIF4EBP2, AKT2, BTN1A1, PHACTR2, ST8SIA5, ENPP4, RPS14, PSME3, BDNF, ENKUR, PLA2G15, NUP50, SLC26A9, LRRC3, DACT2, RPS6KB1, ADA2, SLC35D1, CIAPIN1, ADPRH, SYNJ1, KIF13A, ARL4C, YARS2, RABGAP1, TRAM1, RASSF5, MAPK10, ATP6V0A2, MYO5B, CDS2, NFAT5, CARM1, RPP30, SLC30A6, CHD2, FAF2, SRRM4, RBM24, LMAN2L, PLD1, MYRF, CLCN5, DCAF5, S1PR3, ITGA10, CLIP1, DSG2, RNASEL, PHF20, MACC1, CDK5R1, DCUN1D3, KIF23, CDC42EP2, COL4A4, RETREG2, NINJ1, ASPNAT, TMEM33, NLGN1, IKZF4, MTR, CD80, CGGBP1, DRD1, RPE, MDM4, CNPY1, PDE4B, SSH2, CNNM2, SALL4, DRP2, MIB1, MINDY2, CST9, CDK12, SLC66A2, ZNF711, GALNT13, EPM2AIP1, LCOR, BRAF, NOL3, SPATA13, LRIG2, NOVA1, IPO9, IL6ST, SERTAD2, ABCA5, SMAD4, MTMR3, CASK, VGLL3, CPSF6, PDE11A, MMP24, JOSD1, MTMR4, RAB9B, KCNA1, RNF38, ZC3H12C, TTYH2, PIEZO1, MRGPRX3, POLDIP3, SATB2, SLC26A4, PPIL1, ARHGAP19, ARHGAP18, ARL11, SEL1L3, ZNF25, N4BP1, MASP1, PTPRD, NF1, ABL2, CYTH3, KCNG3, LAMTOR3, YRDC, BMPER, EYA4, ARMC8, SLC25A42, SPON2, ZFX, GATAD2B, IFT57, NOD1, CD6, MTHFR, ATG14, NWD1, RAPGEF5, AFF4, CHST11, ROR1, AMER3, PRTG, IL18R1, CERS3, TAF5, GPR153, C18orf54, PRR5L, NUCKS1, CALN1, C11orf68, EDEM1, RAP2C, RNMT, PRKCI, KCNT2, AKAP11, TAL1, NCR3LG1, ITK, ARL13A, ZNF780A, ZMYM2, PSMD11, ARNT, PHF19, C10orf105, FAM124A, KCNIP3, LRRC8D, TASOR2, BTG2, NOS1AP, BTBD9, AGFG2, STS, TNFAIP3, TDRP, GRB10, PTPN4, ACACB, FCF1, SCN2A, SZT2, CD84, GALC, MYO5C, CNTN3, ANKRD39, ATP10B, PI4KB, SLCO2A1, CD69, UQCC1, RNF8, GPAT4, KRTAP11-1, CC2D1B, NUAK1, CYBC1, CSF1, NEXMIF, RAMAC, CCNG2, SCAMP5, NBL1, PANX1, PAPPA2, IRF5, RAB3GAP1, ZDHHC14, RGPD5, AVEN, MED15, BCAS1, UNC5C, MBD2, MDGA1, DNAAF9, FZD3, NEURL1, DESI1, CLASRP, IRF4, LDOC1, SORL1, RALGPS1, DNAJC5, SLCO4C1, UNC5B, BMX, AP1S2, ERC2, RET, FZD6, SNTB2, RAPGEF1, ZSCAN22, NEMP1, NECTIN1, VPS4A, CCL13, TBC1D13, UBE2Q1, CYP27B1, SOX6, HMGA2, ZDHHC23, RPRD1B, TSC1, ZNF449, CCDC178, CDK14, PSME3IP1, ELL, RASAL2, ARHGAP26, ATXN7L1, CTDSP1, KIF3B, WWC1, TESMIN, PLP1, KPNA1, ATP13A3, VDAC2, RPS6KA3, ST8SIA3, PEX5L, SNURF, RALBP1, F2RL1, SLC25A34, APLN, RAP2B, KALRN, CACNA1E, TNFRSF1B, MFN2, RASSF4, AKT3, VTCN1, NMNAT1, ATP2A2, SENP5, ZNF10, NAALADL2, MRPS2, OTOGL, ODF2L, TMEM138, SIX4, PGD, AMMECR1, NTN1, KIAA1958, CBFB, ZFPM2, CDC14A, TRIM59, PGP, LRIF1, RORA, GLUD2, MPDZ, PNISR, DCUN1D4, UTRN, VAMP8, RNF217, YWHAH, MED11, LIN28A, SNX18, C12orf76, TSPAN14, CNTN2, GGA2, ZBTB34, ABCF1, ST3GAL2, NOP9
Column: 13568_2024_1670_MOESM1_ESM.xlsx-predicted_by_4_DB-Gene

Genes (288): GPRC5A, SREK1, BAZ2A, TSC22D2, COPS7A, N4BP1, AGO1, DEPDC1B, GNAT1, AXIN2, HPRT1, ZNF606, POLDIP2, UBE2Q1, B3GNT2, OTUD7B, AGO2, TSLIG3A, MPLKIP, TWF1, EIF1AX, CYSLTR2, NPY4R, RUNX1T1, ERN1, LBR, PHGDH, ZNF273, RNF168, GABRB1, TBPL1, CREBRF, RAD51, TAF13, CSNK1G2, CYP2C8, CCNT1, NUP50, DICER1, ZCCHC14, NNT, FCF1, PPP6C, NUS1, RAB10, RAB1B, TGFBR3, STX6, LATS2, LCOR, TRIAP1, FAM229B, CD180, INSIG1, UBE2B, STK38, PLEKHF2, ZBTB10, DECR1, ATP13A3, PRR14L, EML4, TCF19, HNRNPA2B1, CDC42SE2, VCAN, SALL1, SLX9, TRIM35, TK1, PURB, BABAM1, TMEM87A, DKK1, GNG12, FOXJ3, MSRB3, EFTUD2, MPDU1, YWHAH, JOSD1, G3BP2, CCNE1, TMEM170A, TARBP2, CCDC83, SERPINB5, MYB, KLF4, CAV1, NUCKS1, SMARCA5, OGT, YTHDC1, CKMT1A, HCFC2, JAK1, ACTR2, DHX33, CDCA4, MRPL2, MTFR1L, PPP1R16B, OPRM1, SOWAHC, ALDH3B1, EN2, NFIA, DOCK11, GLP2R, NOTCH2, FYRD1, ORC4, PPP6R3, ARGLU1, GCC1, MRPL51, GANAB, TM9SF1, FOXO1, ATXN1L, PER1, PSMB6, ITGA2, IER3IP1, AGO3, RPSA2, RPS24, AMOT, MYBPC1, PAFAH1B2, PNISR, ENPP2, RS1, FGF2, SEMA6A, CDV3, PTGR3, DUSP14, TNRC6B, DMPK, RSL1D1, PHKA1, DHX16, RPSA, POLD3, GOLGA8B, CLIP1, SMAD7, REL, USP42, SLAIN2, FZD6, CDK8, VPS4A, SALL4, SRSF1, SLCO3A1, LIN7C, SSU72, CDK1, SNTB2, PLEKHA1, CRKL, IGSF3, SH3GL2, HDDC2, DST, NINJ1, FAM9C, FGFRL1, TTLL5, PPIG, WDR6, LUC7L, NOL4L, CYRIA, CSNK1G3, HIC2, CALU, TM4SF1, LRIF1, ZBTB38, KIF23, RBBP6, SUN2, ABL2, MAP3K7, FURIN, RIMS3, RPAIN, MRPL12, MT1E, ASH1L, YAF2, SMARCE1, ABCF2, ELK4, ZDHHC4, PPP2R5C, TRIQK, CNNM2, TUBA1B, SLC28A1, PTEN, SLC2A3, NUMB, ATG14, ZNF100, ADORA3, RCC1, SERBP1, VEGFA, MCM7, IDH3A, BACE1, L2HGDH, ARIH1, ACVR2B, CDADC1, RACGAP1, MTMR3, KDELR1, BTLA, PPIL1, ENTPD1, MIS18BP1, FBXW7, SNCG, UBR3, CAB39, TUBB, RPS6KB1, PRKCE, DYRK2, SYNRG, NACC2, TULP4, ADD2, SETD1B, CSNK2A1, RRAGC, PCSK5, FOXP1, CAPZA2, GPCPD1, SNX8, TM7SF3, RAMAC, ZDHHC16, HIF1A, IL6, ZNF585B, ZNF680, FOXC1, PPP2CA, GUCD1, DNAJA1, GSG1, PAWR, ARNT, ODF2L, ZNF449, DAPK1, PDZD8, GNS, GPHRB, METRNL, PAG1, ANKFY1, TLR4, RAD21, SLC30A7, RPL27, YRDC, SAT1, PLAG1, ATG12, GRN, CPEB3, DNAJC10, CDK6, C21orf58, YIPF6, TJP1, EI24, CHRM1, PIK3R1
Column: 13568_2024_1670_MOESM1_ESM.xlsx-MirTarbase-Target

Paper: PMC10834913
